Gene lists read by software from the paper's tables and supplementary files (Rummagene). Names were converted to human gene symbols, whatever the organism studied; row order is not kept.

Genes (16): IFIT5 CYBRD1 CXCL9 CXCL10 GAPDH MUC2 SLC10A2 IFNL3 CHGA SLC51B ISG15 LYZ IL17A SLC40A1 LCT VIL1
Column: jast-68-1-258.nxml-Table_1-Porcine

Paper: PMC12902409
